Gene lists read by software from the paper's tables and supplementary files (Rummagene). Names were converted to human gene symbols, whatever the organism studied; row order is not kept.

Genes (9): KITLG, TNFSF10, IL6, VEGFA, CD274, TNF, CXCL8, MIF, FGF2
Column: IJI2020-9476326.nxml--Serum_biomarkers_pg_mL
Caption: degree of tumor differentiation affects the profile of mediators. The results are presented in **Table 2**  The content of biomarkers in the studied groupsControlSCFVEGFFGF2IL6IL8MIFSFASsFASLTGFTNFTRAILPDL1

Paper: PMC7495209
